Source: Rummagene, which extracts columns of genes from supplementary tables. Genes are given as human symbols even where the study used another organism, and not in the table's order.

Genes (52): ABCA2, ANTXR2, AQP3, AQP7, ARHGEF12, ATRIP, CCDC51, CD99, CDH8, CENPT, CTRL, CWC27, EDC4, EHBP1L1, FAM89B, FBXW12, FBXW5, FRMD8, GTF2H5, IFT56, KIAA1549, LCAT, LCN12, LTBP3, MAN1B1, NFX1, NOL6, NPDC1, NRN1L, NUTF2, PAXX, PFKFB4, PLXNB1, PSKH1, RAB33B, RANBP10, SAPCD2, SCYL1, SERAC1, SETD7, SHISA5, SLC12A4, SMARCA2, SYNJ2, THAP11, TMA7, TRAF2, TREX1, TSNAXIP1, UAP1L1, ZC3HAV1, ZC3HAV1L
Column: 41467_2022_30029_MOESM4_ESM.xlsx-Supplemenary_Figure_5b-Unnamed_2

Paper: PMC9065021
